Gene lists read by software from the paper's tables and supplementary files (Rummagene). Names were converted to human gene symbols, whatever the organism studied; row order is not kept.

Genes (10): TOP2A, BUB1, CCNB2, CCNA2, CDC45, UBE2C, BUB1B, KIF23, NCAPG, CDK1
Column: 12935_2021_Article_1938.nxml--Gene
Caption: interaction network (PPI), there were 323 genes (yellow dots) positively related to NEIL3, versus **4**  The hub genes co-expressed with NEIL3TOP2ACCNA2BUB1BCDC45BUB1CDK1NCAPGKIF23UBE2CCCNB2

Genes (369): CCNB2, UBE2C, SNRPD1, PNO1, CBX7, SGCA, HLF, RFC5, C16orf89, SHROOM4, PPAT, KNTC1, NIFK, ENTREP1, CCT3, CCNE1, CENPU, NUSAP1, SLC7A11, CENPW, ACOXL, SCN7A, C1QTNF7, KIF15, CDC7, PUS7, CMSS1, NOL10, XPO1, CRY2, TXNRD1, CSE1L, DUS4L, KIF11, BLM, DARS2, RFC4, WDR76, CENPE, CENPA, FBLN5, SACK1D, DIAPH3, PLLP, CKS2, TTK, MRPS35, MASTL, NCAPG, SKA1, ESCO2, MIX23, RUMY2, KIF20B, ZC3H15, STING1, SPC24, SUSD2, PRR11, RECQL4, CKS1B, FANCI, CD81, LRPPRC, ADAMTS8, ABCC2, MND1, VSIG2, NUF2, DLGAP5, NAA15, BUB3, TYMS, LIN9, TK1, KIF18B, PTGR1, INMT, NEK2, NFIX, BRCA1, MCM7, BORA, UNG, HSPD1, SLBP, DENR, CENPN, GCLC, CENPI, TUBA1C, SCTR, MCM2, CENPF, IQGAP3, DPYSL2, MTFR2, CACYBP, PLK4, DEPDC1B, MTIF2, BUB1, FOXM1, ORC5, CDT1, FARSB, CDCA4, HMGA1, KIF20A, SPC25, NDC1, PIF1, ST6GALNAC6, WDR12, GTPBP4, KIFC1, TMPO, LRR1, ESPL1, GINS2, CDCA5, DCAF13, AKR1B15, SYNPO, RACGAP1, UGDH, CCNB1, WDR43, HMGB2, UHRF1, SPDL1, HELLS, NAA50, FANCD2, CTSH, CHEK1, PDSS1, RAI2, GTSE1, CCT5, POP1, FEN1, ZWINT, PBK, GSR, MTHFD2, MIS18A, DTL, ARPC1A, RRM2, AKR1B10, DSN1, DSCC1, DLC1, TRIP13, BRIP1, GINS4, MAD2L1, PCNA, MELK, LMNB1, SCN4B, HROB, PLK1, CENPK, PTTG1, CDCA3, SRXN1, MSH2, CCT4, RAD51, MCM4, ASF1B, WDHD1, CGNL1, EZH2, RAN, GART, MRPL3, GNPNAT1, CISD2, TSKU, CEP55, SKA3, NOL11, CENPL, TRAIP, CDC6, ANAPC7, EXOSC2, DDIAS, PSRC1, GINS3, XPOT, FAM111B, NDC80, TROAP, PFN2, NR0B1, IARS1, TOP2A, MYBL2, PRIM1, CDC25A, EXO1, KIF23, FBXO5, PGAM5, KPNA2, POLE2, BAG2, FCGRT, CHCHD3, CENPM, ORC6, R3HDM1, LRP8, UCHL1, MFSD2A, WDR75, ORC1, SPATS2, ARHGAP11A, PFKP, CDC20, FBXO45, POLQ, CDKN3, KIF18A, ANLN, EED, MGP, CKAP2L, OLA1, BUB1B, RAD54L, ESAM, FIRRM, GGH, RUMY3, ASNS, DNTTIP2, GNG7, NCAPD2, TNS2, MCM6, TOPBP1, HSPE1, ABCE1, PTGES3, TIPIN, AURKA, CDC25C, TICRR, CLSPN, BRIX1, POC1A, RAB10, MCM10, PIK3IP1, GCLM, KNSTRN, HJURP, H2AZ1, VRK1, ZWILCH, DARS1, DNA2, PRIM2, CPSF3, STIL, NOP58, NCAPG2, TBC1D31, TPX2, TNS1, FANCB, TMPRSS2, ASPM, NATD1, ZBTB4, GGTLC1, ARHGEF39, E2F8, MTBP, PRTFDC1, RAD54B, RFC3, C5orf34, NUP37, VIPR1, DTYMK, METTL5, NME1, CIRBP, CHAC2, EME1, HMMR, PKMYT1, EIF4A3, DKC1, DBF4, RAD51AP1, TIMM8A, CENPO, CCNA2, RPE, PRC1, TBX4, SAPCD2, CENPH, DEPDC1, KIF14, TACC3, SHCBP1, PAICS, DNAJC9, ZNF367, XRCC2, CKAP2, GMNN, DCUN1D5, HNRNPC, POLA2, NCAPH, UBE2T, RFC2, SUV39H2, RUMY1, DONSON, G6PD, YWHAG, ATAD2, UBE2S, CBX2, PSMD11, PARPBP, OIP5, ERCC6L, SASS6, CDK1, E2F2, AURKB, DBF4B, TIMCC, MKI67, SPAG5, CDCA8, BIRC5, ECT2, KIF2C, MFAP4, RPP40, CDCA2, PSMD14, SCNN1B, KIF4A, CHAF1B, ADGRF5, CDC45, TIMELESS, TMA16, GINS1, AUNIP, RUVBL1, ADH1B, SNRPA1, FANCA, RUMY4
Column: 12935_2021_1938_MOESM3_ESM.xlsx-Sheet1-Unnamed_3
Caption: Subsequently, we analyzed mRNA sequencing data of TCGA cohort and acquired **3**  Additional file 3: Table S1. The 370 significant co-expressed genes

Paper: PMC8059184
